Paper: PMC3849420
Gene lists read by software from the paper's tables and supplementary files (Rummagene). Names were converted to human gene symbols, whatever the organism studied; row order is not kept.

Column: mmc4.xls-Sheet1-Unnamed_1
Caption: with enriched expression in HSCs (one-way ANOVA, FDR < 5%; Figures 4A and 4B; **Table S4**)  Table S4. HSC-Induced Genes, Related to Figure 4
Genes (231): ABCG2 ACAD10 ACER2 ADGRG7 ADGRL4 AFAP1L1 ALDH1A1 ALDH6A1 ALDOC AMER1 ANGPT1 ARGLU1 ARHGEF5 ARMCX1 ART4 ASAH2 ATP6V1G2 BBS4 BDH2 BEX1 BEX4 BGN BICD1 BIVM BTC CADPS2 CALCRL CASP12 CAVIN2 CC2D2A CCDC112 CCDC28A CCDC60 CCDC8 CDC42BPA CDKN1C CHIC1 CHRNB1 CIMAP1B CIRBP CLCA1 CLDN12 CLIP3 CLPX CLSTN3 CNRIP1 CNTLN CPXM1 CRISPLD1 CSAD CSGALNACT1 CTNNAL1 DAPP1 DCUN1D1 DIO2 DLG2 DOK6 DYNC1LI2 DYNC2H1 ECSCR EDAR EFCC1 ELOVL6 EMCN ERG ESAM FAM110C FAM171B FBXW10 FGD5 FHL1 FKBP9 FKTN FRS2 FSD1L FSTL1 FZD3 FZD6 GABRE GHR GKAP1 GNG11 GPRASP2 GRAMD1C GRB10 GSPT2 GSTA4 GUCY1A1 GUF1 GULP1 HIF3A HLF HOXA5 HOXA6 HOXA9 HOXB4 HSF2BP HSPA12B HTR2A ICA1 IFI44 IFT74 IFT81 IGF2BP2 IGLL1 IQCB1 ISLR ITIH5 JAM3 KLHL11 KLHL4 KLHL7 KRT18 LHCGR LMBR1 LRCH2 LRRC49 LRRCC1 LRRN4 LYPLAL1 MAGED1 MAGED2 MAGEH1 MAMDC2 MBOAT2 MECOM MED12L MEIS1 METTL27 MFNG MMRN1 MORN4 MPDZ MPL MSI2 MYCN MYCT1 MYO5C NAP1L3 NAPRT NBEA NCAM2 NDN NIPSNAP2 NKX2-3 NPR2 NRK NSUN7 OCIAD2 OCRL OSBPL1A P3H3 PABPC4L PARD3B PCDHB16 PCDHGA12 PDGFD PDZK1IP1 PIGN PIK3IP1 PKD2 PKIA PLAG1 PLP1 PPIC PPP1R9A PPP2R3A PRDM5 PREX2 PRKAA2 PRKAG2 PRKG1 PROCR PRRG4 PYGM RAB27B RBBP9 RBFOX2 RBM11 RBP1 REXO2 RHBDD2 RHOBTB3 RHOJ RINT1 RO60 ROBO4 RPS6KA6 RYK SAMD12 SCARF1 SCML2 SDC2 SFXN4 SGCE SHROOM4 SIRT3 SLC16A12 SLC16A9 SLC18A2 SLC24A5 SLC25A27 SLC25A36 SLC6A15 SREK1 STARD6 STAU2 STXBP4 SYTL5 TCEAL1 TEK TERT TFDP2 TIE1 TPK1 TRIM23 TRIM6 TRPC6 TTPA TXNRD3 USP54 VIPR2 VLDLR VNN1 VSIG2 WDR13 WDR19 ZDHHC1 ZFP2 ZFP30 ZKSCAN1

Column: mmc3.xls-Multipotent_Induced_Genes-Unnamed_1
Caption: genes with enriched expression (one-way ANOVA, FDR < 5%, p < 1 × 10−4; **Table S3**)  Table S3. Multipotent-Induced Genes, Related to Figure 3
Genes (325): ACADM ACER2 ACSL3 ADAM10 ADCY9 ADGRA3 ADGRG1 ADGRG7 ADGRL4 AFAP1L1 AGO1 AKAP7 ALDH6A1 ALPK3 AMER1 ANGPT1 ANKRD26 APPBP2 ARGLU1 ARHGAP32 ARHGAP6 ARHGEF5 ARMCX1 ART4 ASAH2 ATP6V1G2 BCLAF1 BDH2 BEND7 BEX1 BGN BICD1 BIVM CABYR CACNB2 CADPS2 CALCRL CAPRIN1 CARF CASD1 CASP12 CC2D2A CCDC112 CCDC138 CCDC60 CCDC8 CDC42BPA CDCP1 CDK18 CEP290 CEP68 CEP70 CFL2 CHRNB1 CIBAR1 CILK1 CIMAP1B CLDN12 CLIC5 CNTLN CRISPLD1 CSAD CSGALNACT1 CTNNAL1 DACH1 DAPP1 DCUN1D1 DDHD2 DIO2 DLG2 DNMT3B DOK6 DST DTX3 DYNC2H1 ECSCR EDAR EFCAB7 EFCC1 EHBP1 EIF2A ELOVL6 EMCN EPHB4 ERG ESAM ESR1 ETV6 EXOC6B EYA1 FAM110C FAM169A FAM171A1 FGD5 FHL1 FKBP9 FNBP1L FRS2 FSD1L FSTL1 FUT8 FZD3 FZD6 GABRE GHR GKAP1 GLIS2 GNG11 GOLM2 GPR161 GPRASP2 GPRASP3 GRB10 GRIK5 GSPT2 GUCY1A1 GUF1 GULP1 HDGFL3 HLF HNF4A HNRNPH1 HNRNPH3 HNRNPR HOOK1 HOXA5 HOXA6 HOXA7 HOXA9 HOXB4 HSPA12B HTATSF1 HTR2A HYCC2 ICA1 IFI44 IFT74 IFT81 IGSF10 IL17RE IL1R1 IL7 IQGAP2 ISLR ITIH5 JAM3 KCTD1 KLHL3 KLHL7 KRT18 LAYN LHCGR LMO2 LRCH2 LRRC49 LRRC58 LRRCC1 LRRN4 LTBP3 MAGED1 MAGEH1 MAMDC2 MANSC1 MBOAT2 MCF2 MECOM MED12L MEIS1 METTL27 MFNG MIB1 MIGA1 MMRN1 MN1 MORC4 MPDZ MPL MPP7 MSI2 MTF2 MTX3 MYCN MYCT1 MYO5C NAP1L3 NAPRT NBEA NDN NEK1 NFIC NFIX NIPSNAP2 NKX2-3 NPDC1 NPR2 NRK NSUN7 NUCLEOLIN NUMA1 OCIAD2 OCRL ODF2L OSBPL1A P3H3 PABPC4L PAQR5 PAQR8 PARD3B PCDHB16 PCDHGA12 PCP4L1 PDGFD PDZK1IP1 PER3 PIGN PKD2 PKIA PLAG1 PLCB2 PLCB4 PLP1 POLI PPIC PPP1R9A PPP2R3A PRDM11 PRDM5 PREX2 PRKAA2 PRKAG2 PRKG1 PROCR PRRG4 PSD3 PUM1 PYGM QTGAL RAB11FIP3 RAB27B RBFOX2 RBP1 RCOR2 REXO2 RGS7BP RHOBTB3 RNF168 ROBO4 RPS6KA6 RWDD3 SAMD12 SCARF1 SCML2 SDC2 SEMA3D SFXN4 SGCE SGSM1 SHANK3 SHROOM4 SIRT3 SLC16A12 SLC16A9 SLC18A2 SLC24A5 SLC25A27 SLC25A36 SLC35D3 SLC6A15 SMAD5 SMARCA1 SMARCA2 SMARCAD1 SMC1A SOCS5 SPATA7 SPNS2 SPRED3 SREK1 SRR STARD6 STAU2 STXBP4 SUGP2 SYNCRIP SYTL5 TCEAL1 TDRD3 TEK TERT TET1 TFDP2 THNSL1 THSD1 TIA1 TIAL1 TIE1 TLE2 TRIM23 TRIM44 TRIM6 TRIM68 TRMT10B TRPC6 TTC8 TTPA UBA7 UEVLD UHRF2 USP40 USP54 VIPR2 VLDLR VNN1 VSIG2 WDR13 WDR19 WWC2 ZC3H12B ZDHHC1 ZFP2 ZFP30 ZFP57 ZKSCAN1 ZMYM4 ZMYM6

Column: mmc2.xls-HSPC_Induced_Genes-Unnamed_1
Caption: 1 × 10−5 and identified 1,605 genes with enriched expression in HSPCs (Figure S1A; **Table S2**)  Table S2. HSPC-Induced Genes, Related to Figure 2
Genes (1326): AAAS AAMP AARSD1 AASDHPPT ABCB10 ABCB4 ABCB8 ABHD11 ABHD14A ACAD10 ACAD9 ACADS ACOT2 ACP6 ACTL6A ACY1 ADAMTS3 ADAT1 ADAT2 ADCK1 ADCK5 ADCY9 ADGRA3 ADGRG1 ADGRG7 ADGRL2 ADGRL4 ADI1 ADPRS ADSL ADSS2 AEN AFAP1L1 AGPAT5 AHCY AHCYL1 AIFM1 AIG1 AIMP2 AK1 AK2 AKAP1 AKT1S1 ALAD ALDH16A1 ALDH1A1 ALDH1L1 ALDH7A1 ALG2 ALG3 ALG6 ALG8 ALKBH7 ALPK3 AMD1 AMER1 AMPD2 AMZ2 ANAPC5 ANAPC7 ANGPT1 ANKLE1 ANKRD10 ANKRD13A ANKRD27 ANKRD28 ANP32B ANTKMT ANXA9 AP3S2 AP4M1 APEX1 APLF AQP1 ARFIP2 ARHGAP32 ARHGAP6 ARHGEF28 ARL2 ARMC9 ARMCX1 ARMCX6 ASH2L ASRGL1 ATAD3A ATIC ATP1B2 ATP23 ATP5F1B ATP5IF1 ATP5MC1 ATP5MC2 ATP7B ATRIP B3GALNT2 B3GALT6 B9D2 BACE1 BAG2 BAHCC1 BANF1 BBS12 BCKDHB BCKDK BCL7C BCS1L BDH2 BEND7 BEX1 BEX3 BEX4 BGN BICD1 BIVM BLTP3A BMP1 BOD1 BOLA1 BOLA3 BPHL BPIFC BRCA2 BRF2 C1QBP C1QTNF12 CACNB2 CAD CADPS2 CAMTA1 CAPN5 CARS2 CASD1 CASKIN2 CASP12 CASP2 CASP7 CAVIN1 CAVIN2 CBX1 CBX5 CBY1 CCDC112 CCDC137 CCDC14 CCDC18 CCDC34 CCDC38 CCDC8 CCNH CCT2 CCT3 CCT4 CCT5 CCT6A CCT7 CCT8 CD320 CD34 CDC16 CDC23 CDC26 CDC42BPA CDC45 CDCA7 CDCA7L CDK10 CDK2 CDK4 CDK6 CDK7 CDT1 CENPH CENPK CENPM CENPN CENPP CENPT CENPU CENPV CEP78 CFAP20 CHAF1A CHAF1B CHCHD4 CHCHD6 CHCHD7 CHEK1 CHEK2 CHTF18 CHTF8 CIBAR1 CILK1 CIMAP1B CINP CIRBP CLDN12 CLIC5 CLN6 CLNS1A CLPB CLPP CLSTN3 CMAS CMTM7 CMTR2 CNBP CNOT9 CNPY2 CNPY4 CNTLN COASY COPG1 COPS3 COPS7A COQ2 COQ6 COQ9 COX15 COX6B2 CPSF1 CPXM1 CRISPLD1 CRLS1 CRY2 CSAD CSGALNACT1 CST9 CTDSPL CTNNAL1 CTNNB1 CTPS1 CTSG CTTN CTU1 CTXN1 CUEDC2 CUL4A CUL7 CUL9 DALRD3 DAPP1 DARS2 DCAF4 DCAF8 DCTD DCTPP1 DCUN1D1 DDAH2 DDB1 DDHD2 DDX1 DDX11 DDX4 DDX49 DDX56 DECR1 DEF8 DGCR6 DHODH DHRS4 DHX33 DHX35 DIABLO DIO2 DIPK1B DIS3 DKKL1 DMAC2L DMAP1 DNAAF10 DNAJA3 DNAJC11 DNAJC27 DNAJC6 DNMT3B DOK6 DPH1 DPH2 DPH7 DRG1 DRG2 DSCC1 DSN1 DTD1 DTL DTWD1 DTYMK DUS1L DUS3L DUS4L DUT DYNC2I1 DYNC2I2 DYNLL2 DYRK3 E2F1 E2F3 E2F6 EBNA1BP2 ECE2 ECHDC1 ECI1 EDC3 EEF1E1 EEF1G EEF2K EFCC1 EGFL7 EIF1AY EIF2B1 EIF2B3 EIF2S1 EIF3B EIF4B EIF4H EIF5A ELP1 ELP2 ELP3 ELP4 EMCN EMILIN1 ENG ENOPH1 ENTPD4 ENY2 EPDR1 EPHA7 EPHB4 ERAL1 ERCC8 ERG ERH ERI3 ESAM ESR1 ETFB EWSR1 EXO1 EXOG EXOSC1 EXOSC2 EXOSC5 EXOSC7 F2RL3 FADD FADS1 FADS2 FAHD1 FAM110B FAM110C FAM171A1 FANCD2 FANCE FANCI FARSA FBF1 FBL FBP1 FBXL19 FBXL6 FBXO21 FBXO3 FBXO7 FBXO9 FDX1 FEN1 FGD1 FGD5 FGF11 FGF3 FGFRL1 FHL1 FIGNL1 FIZ1 FKBP11 FKBP4 FKBP9 FKTN FN3KRP FOXRED2 FPGS FSD1L FSTL1 FTO FTSJ1 FUS FUT8 FXN FZD3 FZD6 G3BP1 G6PC3 GABARAPL1 GABRE GADD45GIP1 GALK1 GALT GAR1 GART GATA1 GATA2 GATAD1 GATB GCDH GCSH GDF3 GEMIN4 GEMIN5 GEMIN6 GEMIN8 GET1 GFI1B GHR GINS1 GINS2 GJA1 GKAP1 GLB1L GLE1 GLIS2 GLO1 GLOD4 GLRX5 GMPR GNA14 GNL2 GNL3 GP5 GP9 GPAA1 GPAM GPN1 GPN3 GPR161 GPR87 GPRASP2 GPS1 GRB10 GRIA3 GRIK5 GRWD1 GSPT2 GSTA4 GSTM5 GSTZ1 GTF2H4 GTF3C4 GTF3C5 GTF3C6 GTPBP10 GTPBP3 GUCY1A1 GUF1 GULP1 GYPC H1-1 H1-10 H3C4 H4C16 H4C2 H4C4 HACD1 HACL1 HADH HAGHL HARBI1 HARS2 HAUS1 HAUS5 HDAC6 HDDC2 HDDC3 HDGF HDHD2 HDX HEATR5A HEMGN HGH1 HIBCH HIF3A HINT2 HIRIP3 HLF HMBS HMGB3 HNF4A HNRNPA1 HNRNPA1L2 HNRNPAB HOMER3 HOOK2 HOXA5 HOXA6 HOXA7 HOXA9 HSCB HSD17B10 HSP90AA1 HSPA12B HSPA9 HSPBP1 HSPD1 HSPE1 HTR2A HYAL3 IARS1 ICA1 IDH2 IDH3B IDH3G IFRD2 IFT122 IFT27 IFT52 IFT56 IFT74 IFT81 IFT88 ILF2 ILF3 IMMT IMP3 IMP4 IMPA2 IMPDH2 INTS10 INTS2 IPO11 IPO4 IPO5 IPPK IQGAP3 IRAK1BP1 ITGA2B IVD JAGN1 JMJD8 JOSD2 KARS1 KAT2A KATNAL1 KCNK12 KCTD1 KDSR KEL KHK KIF17 KIT KLF1 KLHDC10 KLHL22 KLHL23 KLHL7 KRT18 KRTCAP2 KTI12 KYAT1 KYAT3 L2HGDH LAGE3 LANCL1 LANCL2 LARS2 LAS1L LAYN LCMT2 LETMD1 LGTN LHCGR LIG1 LIG3 LIPT1 LMNB2 LMO2 LONP1 LRCH2 LRRC14 LRRC41 LRRC45 LRRC49 LRRC59 LRRN4 LRWD1 LSM11 LSM2 LSM3 LSM7 LTBP3 LUC7L LYRM4 LZTS2 MACROD1 MACROH2A1 MAD2L2 MAGED1 MAGEH1 MAP2K5 MAT2A MBD3 MBLAC1 MBOAT2 MC5R MCAT MCCC2 MCM3 MCM5 MCM6 MCM7 MCM8 MCPH1 MCRS1 MDFI MDGA1 MEAF6 MECOM MECR MED12L MED19 MED22 MED9 MEIS1 MESD METAP2 METTL1 METTL13 METTL15 METTL27 METTL3 MGMT MICALL2 MIF MIGA2 MINDY4 MIPEP MLEC MLH1 MMAB MMACHC MMRN1 MN1 MND1 MOGS MORC4 MORN2 MORN4 MPDZ MPL MPO MPRIP MRI1 MRM3 MRPL11 MRPL13 MRPL15 MRPL16 MRPL17 MRPL19 MRPL2 MRPL23 MRPL24 MRPL34 MRPL38 MRPL39 MRPL44 MRPL45 MRPL47 MRPL50 MRPS17 MRPS22 MRPS25 MRPS27 MRPS28 MRPS30 MRRF MS4A2 MSI2 MSTO1 MTFR1L MTFR2 MTG1 MTHFD1 MTHFD2L MTR MUC13 MYB MYBBP1A MYBL2 MYC MYCN MYCT1 MYG1 MYO5C MZT2B NANP NAP1L3 NARS2 NAXE NBEA NCBP2 NCS1 NDC1 NDN NDUFA12 NDUFAB1 NDUFAF1 NDUFAF2 NDUFAF4 NDUFS7 NEIL3 NEK4 NELFCD NF2 NFIX NFS1 NFYA NHP2 NIF3L1 NIFK NIP7 NIT2 NKX2-3 NLE1 NLGN2 NME1 NME4 NME6 NME7 NMNAT3 NMRAL1 NOB1 NOMO1 NOP10 NOP16 NOP2 NOP56 NOP58 NPEPL1 NPHP1 NPL NPR2 NR0B2 NR1I3 NR1I4 NRK NSL1 NSUN2 NSUN5 NSUN7 NT5DC2 NT5M NTMT1 NUDC NUDT1 NUDT12 NUDT16L1 NUDT21 NUDT3 NUDT5 NUDT6 NUP133 NUP155 NUP205 NUP37 NUP42 NUP43 NUP62 NUP85 NUTF2 NXT1 OBI1 OCIAD2 OCRL ODF2L OIP5 ORC1 ORC6 OSBPL1A OXNAD1 P2RX1 P3H3 PA2G4 PABPC4 PABPC4L PAFAH2 PAICS PALB2 PANK1 PAQR8 PARD3B PARK7 PARN PASK PATZ1 PBK PBX4 PCBD1 PCBP3 PCDH7 PCDHB16 PCDHGA12 PCK2 PCP4L1 PCYOX1L PDGFD PDGFRB PDK3 PDRG1 PDSS1 PDZK1IP1 PEBP1 PECR PELP1 PEMT PER3 PES1 PEX12 PEX19 PEX7 PFAS PFKL PFKM PHB1 PHB2 PHETA2 PHGDH PHPT1 PICK1 PIDD1 PIGG PIGU PIGY PIMREG PITRM1 PKHD1L1 PKIA PKMYT1 PKN3 PLA2G6 PLAG1 PLD6 PLP1 PLRG1 PLSCR3 PMPCA PMPCB POC1A POFUT1 POFUT3 POGLUT2 POLA1 POLA2 POLD2 POLDIP2 POLE POLE2 POLE3 POLR1B POLR1C POLR2D POLR2F POLR2H POLR2L POLR3D POLR3E POLR3GL POLR3H POLR3K POMGNT1 POMT1 POMT2 PPA1 PPAN PPAT PPIC PPID PPIE PPIF PPIL3 PPP1R9A PPP2R3A PPP5C PPRC1 PRDM5 PRDX2 PRDX3 PREX2 PRIM1 PRIM2 PRKAA2 PRKG1 PRMT1 PRMT3 PRMT7 PRODH PRPF19 PRPF31 PRPF4 PRPF40B PRPS1 PRPSAP1 PRRG4 PRTN3 PSAT1 PSMA8 PSMD5 PSMD7 PSMG1 PSMG2 PSRC1 PTDSS2 PTER PTGER3 PTGES2 PTGES3 PTK7 PTOV1 PTPA PTRH2 PTS PUS1 PUS7 PUSL1 PWP1 PWP2 PYCR3 QDPR QTRT1 QTRT2 RAB27B RAB38 RABEPK RABGGTB RABL2A RACK1 RAD1 RAD18 RAD51 RAD51B RAD51D RAD54L RAE1 RAN RANBP1 RANGRF RARS2 RBFOX2 RBM8A RBP1 RBPMS2 RCC1 RCC1L RCC2 RCL1 RCN2 RCN3 RDH11 RDH13 REC8 RECQL4 REPIN1 REXO2 RFC2 RFC3 RFC4 RFC5 RHAG RHBDD2 RHBDD3 RHEBL1 RHOBTB3 RIDA RINT1 RIOK2 RIPOR1 RMDN3 RNASEH2A RNF220 RNF4 RNMT RNPS1 ROBO4 RPA2 RPGRIP1L RPL10A RPL11 RPL15 RPL22 RPL23A RPL24 RPL27A RPL28 RPL29 RPL32 RPL35 RPL36 RPL7 RPL7A RPL7L1 RPL9 RPLP0 RPLP1 RPLP2 RPP14 RPP38 RPP40 RPS12 RPS15A RPS16 RPS17 RPS18 RPS2 RPS20 RPS26 RPS3 RPS5 RPS8 RPUSD1 RPUSD2 RRAGB RRM1 RRN3 RRP12 RRP15 RRP1B RRS1 RSAD1 RSL1D1 RSL24D1 RUVBL1 RUVBL2 RWDD3 SAAL1 SAC3D1 SAE1 SAMD12 SAMD14 SAMM50 SCAND3 SCARF1 SCCPDH SCML2 SCO1 SDC2 SDHA SDSL SEH1L SELENBP1 SEMA3D SERPINF1 SET SETMAR SF3B3 SFXN1 SFXN4 SGCE SGF29 SGSM1 SGSM2 SH2D5 SHANK3 SHMT1 SHQ1 SHROOM4 SIRT3 SIRT5 SIVA1 SIX5 SKIC8 SKP1 SLC16A13 SLC18A2 SLC19A1 SLC22A3 SLC24A3 SLC24A5 SLC25A1 SLC25A13 SLC25A15 SLC25A27 SLC29A2 SLC35A1 SLC35A4 SLC35D3 SLC39A11 SLC39A8 SLC43A1 SLC43A3 SLC68A1 SLC6A15 SLC75A1 SLC7A4 SLC7A5 SMAD5 SMO SMPD4 SMYD2 SMYD3 SMYD5 SND1 SNRPA1 SNRPD2 SORD SOX12 SPATA7 SPNS2 SPNS3 SRD5A1 SRL SRM SRSF1 SRSF2 SRSF6 SRSF7 SSBP2 SSR1 SSRP1 SSX2IP ST7 STARD10 STARD4 STAT5A STAU2 STK16 STK25 STMN1 STOML2 STUB1 STXBP1 STXBP4 SUCLG1 SUCLG2 SUGP2 SUMO2 SUMO3 SUPT3H SUPV3L1 SUV39H1 SYCE2 SYDE2 SYTL4 SYTL5 TAB1 TADA2A TAF1D TAF9 TAL1 TARBP1 TARBP2 TARS2 TARS3 TAS1R1 TBC1D7 TBCD TBL3 TCEAL1 TCP1 TEK TELO2 TFB1M TFDP2 TFPI THG1L THNSL1 THOC3 THOP1 THRA THSD1 THUMPD1 THYN1 TIE1 TIMCC TIMM10 TIMM22 TIMM44 TIMM50 TIMM9 TLCD2 TLE2 TLE6 TM2D3 TM7SF3 TMEM106C TMEM107 TMEM143 TMEM147 TMEM161A TMEM177 TMEM186 TMEM201 TMEM205 TMEM222 TMEM223 TMEM41A TMEM69 TMEM70 TMEM74 TMEM9 TMEM97 TMEM98 TMX2 TOE1 TOM1L1 TOMM40 TOMM40L TOP3A TOP3B TPD52L2 TRAIP TRAP1 TRIM13 TRIM27 TRIM28 TRIM37 TRIM6 TRIP13 TRIP6 TRMT1 TRMT10B TRMT112 TRMT5 TRMT61A TRMU TRPC6 TRUB1 TSC22D1 TSEN15 TSEN2 TSEN54 TSN TSPAN4 TSPAN6 TSPO2 TSR2 TSSC4 TTC27 TTC4 TTC8 TTPA TUBA1B TUBA1C TUBA4A TUBB4B TUT1 TWNK TXLNA TXNL1 TXNL4A TXNRD3 TYSND1 TYW1 U2AF1 UBAC1 UBE2T UBE3D UBFD1 UBL4A UCHL5 UCK1 UFSP1 UMPS UQCC1 UQCRC1 URB2 UROD USP10 USP14 USP5 USP54 UXT VAMP5 VARS2 VDAC1 VEGFB VIPR2 VLDLR VNN1 VSIG2 WBP1 WDHD1 WDR12 WDR18 WDR19 WDR24 WDR31 WDR36 WDR4 WDR46 WDR5 WDR55 WDR73 WDR74 WDR77 WDR90 WEE1 WIPI2 WWC2 WWOX XAB2 XK XPC XPO5 XPOT XRCC2 YARS2 YDJC ZBTB12 ZC3H7B ZC3HAV1L ZC3HC1 ZC4H2 ZCCHC3 ZDHHC1 ZDHHC16 ZFAND1 ZFP2 ZFYVE19 ZIK1 ZKSCAN1 ZMYND19 ZNHIT3 ZNHIT6 ZNRD2 ZRANB3 ZSCAN18 ZWILCH
